Source: Rummagene, which extracts columns of genes from supplementary tables. Genes are given as human symbols even where the study used another organism, and not in the table's order.

Genes (20): C3, PIGR, CP, PLA2G2A, TYRP1, LCN2, OSR2, RARRES1, CFD, IGFBP3, AQP5, KRT19, SLPI, ALOX5, S100P, CEACAM6, S100A8, S100A9, CEACAM7, KRT13
Column: mv-v17-1652.nxml--Gene_symbol
Caption: The top 20 transcripts that were preferentially overexpressed in the conjunctiva are listed in **Table 3**  The top 20 preferentially expressed transcripts in the conjunctivaCPPIGROSR2CEACAM7S100A8S100A9AQP5TYRP1S100PPLA2G2AC3CEACAM6LCN2KRT13SLPIIGFBP3CFDALOX5KRT19RARRES1

Paper: PMC3130726
